Gene lists read by software from the paper's tables and supplementary files (Rummagene). Names were converted to human gene symbols, whatever the organism studied; row order is not kept.

Genes (76): ARL5A BIN1 BTF3L4 CAMKK1 CEP170 CLTA CTDSP1 CYP2W1 DCUN1D5 DERL2 EFNB2 EIF4G2 EYA2 FAF1 FAM219A FBXO7 GALNS GFPT1 GGACT GNB1 HABP2 HMGCS1 HNRNPAB HNRNPLL IGF2 LNX1 MAPRE2 METTL8 MRAS MT-ND5 MTFR1L MYOG NFATC3 NFU1 OSTF1 PAIP1 PARVB PAX7 PDE9A PDIA5 PDXK PEPD PFDN1 PIP4K2A PKNOX1 PLK2 PNPLA3 PRKAA1 PSMC3 RAB5A RAB6A RBM38 RSPO3 SAMD11 SAMM50 SEPTIN11 SFXN4 SLC13A4 SMS SNX9 SPI1 SUN1 SVIL TAX1BP1 TEAD1 TGFBI TJP1 TNFAIP6 TPM1 TSC22D3 USP47 WAC WSB1 XXYLT1 ZEB2 ZFAND3
Column: Table1.XLSX-Table_S4-Unnamed_2

Paper: PMC11445135
